Paper: PMC5488500
Source: Rummagene, which extracts columns of genes from supplementary tables. Genes are given as human symbols even where the study used another organism, and not in the table's order.

Column: Table5.XLSX-Feuil1-gene_name
Caption: exercise: mitochondrial metabolism, oxidative phosphorylation metabolism, metal ion and cation binding, and haematopoiesis (Table **S5**)  Click here for additional data file
Genes (247): SIRT6, PNPLA6, TM4SF4, HPS6, SFR1, CD63, ELAVL1, MLLT10, ENDOD1, FCER2, STAT6, CALHM1, CATSPERD, DPP9, AVIL, TSPAN31, SEPHS1, C1QL3, CP, SFXN3, NEMP1, PEX11G, LDB1, PLXDC2, HIF1AN, ACKR5, SLC9A9, ESYT1, PSD, ZBTB39, GPR108, SPRYD4, STAT2, MRPL43, DDIT3, TRIP10, CYP27B1, MTMR2, COMMD3, SDR9C7, MCOLN1, GBF1, ATP5F1B, NEBL, CUBN, PA2G4, CPB1, U2SURP, RPP38, CYP17A1, HACD1, CHST2, GLS2, SEC31B, DPCD, FAM76B, ZC3H10, NACA2, SESN3, RBMS2, LLPH, ARMH3, EBI3, CACNB2, COXFA4L2, MINDY3, MYL6, GTF2F1, TNFSF14, OR6C75, CDK2, NT5C2, DNAJC1, PKD2L1, TM4SF1, HSD17B6, INHBC, MRE11, SHD, CDNF, OS9, COMMD2, SUOX, CWC15, USP15, DCTN2, ATCAY, PYM1, ARL5B, ARHGAP9, ANGPTL4, STN1, SHMT2, TIMELESS, IKZF4, CD70, NMRK2, CALHM3, ARHGEF25, ST8SIA6, KIF5A, INHBE, KDM4B, DAPK3, PAN2, SRGAP1, PET100, CREB3L3, COL17A1, XRN1, ZIC4, ATR, MSRB3, SFXN2, ZBTB38, CAPS, CUEDC2, LZTS2, TSFM, MICOS13, CALHM2, KCNIP2, NFKB2, LRRC8E, R3HDM2, ACER1, B4GALNT1, RDH5, ELOVL3, RASA2, ORMDL2, NAB2, PDZD7, VAV1, SARNP, DTX3, GPR83, SLC39A5, RPS26, SLC68A1, DUS3L, PTER, STAM, AS3MT, ANKUB1, NOLC1, RPS28, PDCD11, TFDP2, MYO1A, SCD, PAX2, PITX3, NABP2, STAC3, CDK4, CWF19L1, POLL, BEND7, RNF41, PRPF18, RSU1, HSPA14, SH2D3A, PLS1, DIPK2A, LBX1, LRP1, OGA, MMP19, PCGF6, BAZ2A, WBP1L, SUFU, DGKA, FSD1, KANK3, KAZALD1, EEF1AKMT3, CCL25, BLOC1S2, GSTO1, HSD11B1L, CERS4, MEIG1, OR6C6, RAB5B, MBD6, XPOT, ARRDC5, SLC16A7, RFX2, CCDC82, TBK1, TIPE1, ITGA8, ERLIN1, NPM3, OR6C3, GRK7, WWTR1, IL23A, SLK, WIF1, GLI1, OR6C70, TM4SF18, SORCS3, GSTO2, MARCHF9, MYL6B, APOF, EVI5L, WNT8B, ACTR1A, CEP57, PTGES3, SORCS1, TAF5, PIWIL4, EIF2A, ITPRIP, MIP, KICS2, ITGA7, AVPR1A, TAFA2, FGF8, YJU2, CS, AGTR1, FBXL15, SLC39A12, CAND1, PPRC1, ANKRD49, XAB2, TRIM8, DCLRE1C, LONP1, TMT1B, SH3PXD2A, TSC22D2, RNF13, SEMA4G, GRIP1, LRIG3

Column: fgene-08-00089.nxml--Gene_name
Caption: were located outside gene loci. We analyzed the functions of all genes located within **4**  Enrichment of mitochondrial genes around the SNPs associated with endurance performance traitsCYP27B1DCTN2NDUFA4L2SHMT2ATP5BCSCYP17A1LOC100060451SDCP450 2C33v4
Genes (8): ATP5F1B, COXFA4L2, SDC1, CS, SHMT2, CYP27B1, DCTN2, CYP17A1
